Paper: PMC5315553
Source: Rummagene, which extracts columns of genes from supplementary tables. Genes are given as human symbols even where the study used another organism, and not in the table's order.

Column: tp2016196x6.docx-0-Gene; tp2016196x5.docx-0-Gene_Symbol; tp2016196x5.docx-0-Gene; tp2016196x1.docx-1-Gene
Caption: Click here for additional data file
Genes (5): COL10A1, NT5DC1, PSD, SEC23IP, ZCCHC4

Column: tp2016196x3.docx-0-Gene
Caption: Click here for additional data file
Genes (18): ATP13A5, CEP126, DCHS1, DDX60L, EID2, EIF3J, IREB2, KDELR2, KNDC1, PPP2R2B, R3HCC1, RICTOR, RPGRIP1L, SYNRG, TMEM117, VARS1, ZNF274, ZNF415

Column: tp2016196x1.docx-0-Gene_Symbol
Caption: Click here for additional data file
Genes (7): BCAT1, COL10A1, NLGN1, NT5DC1, PSD, SEC23IP, ZCCHC4
